Gene lists read by software from the paper's tables and supplementary files (Rummagene). Names were converted to human gene symbols, whatever the organism studied; row order is not kept.

Genes (13): MT-ATP6 MT-ATP8 MT-CO1 MT-CO2 MT-CO3 MT-CYB MT-ND1 MT-ND2 MT-ND3 MT-ND4 MT-ND4L MT-ND5 MT-ND6
Column: pone.0219523.s009.xlsx-Plan1-Feature; pone.0219523.s007.xlsx-Plan1-Unnamed_0; pone.0219523.s004.xlsx-Plan1-Feature; pone.0219523.s008.xlsx-Plan1-Unnamed_0
Caption: genomic regions according to the legend below the chart. Refer to the S5 and **S6**  Comparative compositional analysis represented in AT% between the A. aquasalis mtDNA and selected anopheline species.(XLSX)  Click here for additional data file

Paper: PMC6720026
